Source: Rummagene, which extracts columns of genes from supplementary tables. Genes are given as human symbols even where the study used another organism, and not in the table's order.

Genes (16): EZH2, ASXL2, BRAF, ETNK1, BCOR, ETV6, BCORL1, CALR, CEBPA, FLT3, CBL, CSF3R, CSNK1A1, DDX41, DNMT3A, ASXL1
Column: HEM3-9-e70097-s001.docx-0-Gene

Genes (16): NRAS, MYC, RAD21, PPM1D, KRAS, NPM1, GATA2, PHF6, IDH1, JAK2, MPL, IDH2, NF1, PTPN11, KIT, KDM6A
Column: HEM3-9-e70097-s001.docx-0-Gene_1

Genes (14): STAG1, ZRSR2, TP53, STAG2, TET2, SMC1A, SF3B1, U2AF1, SRSF2, WT1, ZBTB7A, RUNX1, SMC3, SETBP1
Column: HEM3-9-e70097-s001.docx-0-Gene_2

Genes (22): KIT, TP53, STAG2, FLT3, WT1, SRSF2, KRAS, DNMT3A, NPM1, ETV6, BCOR, IDH1, ASXL1, IDH2, CBL, TET2, CSF3R, RUNX1, EZH2, ASXL2, PTPN11, NRAS
Column: HEM3-9-e70097-s001.docx-1-Gene_used_for_NGS_assessment

Paper: PMC11891922
